Paper: PMC13503336
Gene lists read by software from the paper's tables and supplementary files (Rummagene). Names were converted to human gene symbols, whatever the organism studied; row order is not kept.

Column: Table3.xlsx-significant_differential_gene_e-ENSEMBL_ID
Genes (798): VGF ADORA3 DUSP4 OMG ITGBL1 MUCL1 COL1A1 REG3A DKK1 CCL14 PAX9 HOXB8 KCNQ5 CACNG5 CXCL6 CDH22 CCDC33 INSL5 SPP1 CBY2 COL4A6 TREM1 CA2 HS3ST6 CPA6 MSTN SLC51B MCEMP1 GJC3 EPHB1 LRRN3 LHFPL7 SULT1A1 FABP6 ACSL6 RNF182 PDX1 NPTX2 SP5 ADH1C KLHL35 SLC16A9 CEMP1 PIRT CACNG4 CLEC18A RIPPLY3 SCN4A ECEL1 GREM2 NRAP GRHL1 SLC6A19 CPM S100A2 CNKSR2 MUC16 SFTA2 NSG2 ANKK1 CASQ2 COL8A1 KIF1A HRCT1 KCNS2 FGF14 IRX3 SIM2 GRIN3A AKR1B10 PCSK2 NEU4 CD300E TRIM29 KRT6B WNT1 SYNPO2 ANKRD1 ENHO HS6ST2 CREB3L3 MTTP KLK7 MS4A12 CREG2 CNGA3 NEFM TACSTD2 TRIB3 TMEM132A CDKN2B FAM151A CMA1 LRRTM1 MEX3A PRPH FAP ZNF662 ADAMDEC1 CNGB1 NLGN1 SLC5A7 DPEP1 AQP8 EPHX4 THSD7B RSPO2 CCL3 HIF3A BLACAT1 DMBX1 CLDN1 LIFR PLCXD3 TNC GRIN2B GALR1 RPH3A CXCL1 UGT2B17 KRT7 LMCD1 ROPN1 B3GALT5 FOXQ1 IL13 TNFRSF12A TAT XKR4 VXN ROBO2 GPER1 HRK STAC2 CORIN SPATA12 TMEM72 PMP2 RIMS4 SEL1L2 SERPINA7 TESC MSX1 CR2 TMEM100 SH3TC2 SERPINE1 SGCG SLC9A3 GDPD2 MS4A1 PCDH11X SLC28A3 DHRS2 CDH10 KRT16 TMT1A SIX1 CA4 CXCL8 SULF1 MYT1 GPR84 DMRTA1 APCDD1 SLC51A MAGEA4 SPOCK3 MOBP ALDOB STC2 LIX1 NFE2 ALPI DLX6 OTOP3 CNR2 SCN7A LEMD1 SLC2A12 SULT1B1 KIAA1549 SCN9A ASPHD1 POU3F3 GFRA2 KLC3 CTXND1 DNAH5 NOTUM TMEM82 SLC11A1 SLC4A11 FGB PRR36 ZMAT4 PIPOX MMP7 CEL PKIB VWA2 SPHKAP RNF183 TMEFF2 DIO2 SLC4A10 MYLK2 SLC10A4 AQP12B SST GNG3 SOX14 TWIST1 WNT7B FLRT1 SPINK5 SLCO1B3 FCAR CHST9 SLC17A8 SLC16A12 BEST4 UGT1A8 PALM3 WSCD1 HABP2 SERPINB2 EGFL6 LONRF2 NOTO PRR7 TG ANPEP CCNP RAMP1 MLXIPL CA1 MOGAT2 GPR3 TUBB3 C14orf180 CALB2 STPG4 CRIPTO3 NPFFR1 NPY2R BCHE INHBA SULT2B1 ADAMTS2 PCDH19 GUCA2A CLDN23 CNTFR LRRC3B NRG4 HHLA2 MCIDAS IRX5 C16orf89 SLC17A4 ADCYAP1R1 CHP2 C7 GPR17 TEX11 PTGDR2 LRP8 FUT1 TNFRSF17 RNF112 CEACAM7 KRT222 TGFB2 GDF10 IQANK1 CITED1 SULT1A2 CPXM1 ESM1 EDAR AXDND1 CCL23 TM4SF4 EPOP RGS6 KCNB1 SERPINB5 SNTG2 CLDN2 AGTR1 AICDA C17orf78 SCNN1B CBX2 CNTN1 CRYBA2 ODAM ANGPTL7 CRIPTO CWH43 OGN MMP10 SCT SHISA2 ULBP2 C22orf31 SULT1E1 SIX4 SCUBE2 ALK ANKS1B SLC26A3 CLCA2 CPS1 SEC14L2 FAM163B LRRC19 SMIM45 KCNIP4 SLC30A10 SHOX KRT75 KLK8 SCN2B ABCA9 AMPD1 IGSF11 FAM135B MFAP2 TACR3 ETV4 KCNK9 SLC9A2 BGN STRA6 BRINP3 NAT16 CPNE4 SFRP5 ELFN2 SLITRK3 PALS2 EXTL1 KRT6A EPHA5 LY6G6F-LY6G6D SLC6A15 HTR3A FPR2 PTH1R SOX10 AHCYL2 KRT80 PHOX2A CADM2 SPARC CTNNA3 SPINK2 ENPP6 HSD3B2 ORM1 MS4A10 USP2 KIF5C TPH1 IL1B COL7A1 RNF152 NAALAD2 FGF18 ULBP1 HOMER1 XKRX SGK2 DAO ADRB3 KRT23 RERGL NKD2 SMKR1 ATP2B2 CXCL3 REG1A TINCR UNC5D GRIN2A UNC93A MYOC FABP1 TRPM3 RNF43 ATP11A SPIB CDH3 NR1H4 SCGN TMPRSS13 NOL4 GTF3A OLR1 ATP1A2 RBP2 UNC5CL FGF20 FCRL4 SLC35D3 ADRA1A GOLGA7B FOSL1 LRRC36 PAX5 KIF26B CCN4 RASL11B PDPN LARGE2 NPY DSCAML1 DNAI4 PHYHIPL LGALS9C ARMCX5-GPRASP2 PTGDR CXCL2 CYP4X1 KLB CST2 ADAMTS12 CRB1 PIK3C2G CPNE7 CCL25 LGI4 SLC6A12 ATCAY PRRT2 ST8SIA3 KRT5 AKAP19 PCDH10 COL2A1 SECTM1 WNT5A KCNJ15 ABCG2 NEUROD1 ADGRB3 GATA4 COL19A1 GPM6A C2CD4A KCTD4 BMP3 ADRA2C NGB DIRAS2 GSG1L CADM3 CXCR1 KLK10 PAH CNR1 G0S2 PWWP3B SLC4A4 KRT17 ARL9 TMEM37 FAM181B FIBIN THBS2 TMEM179 SNAI1 CDR2L ERICH2 PGLYRP4 SFRP4 PADI2 HEPHL1 RHEX ADCY10 PCK1 LGALS9B C6 OSM EDN3 STK31 BDNF MS4A2 MDFI GJB4 C6orf15 DPYSL5 C1QTNF7 MMP11 NXPE4 BEND5 AJUBA SALL4 ARHGAP36 TFAP2C NRCAM CXCL5 ASTN1 ZNF726 NEXMIF SMPX FOXD3 MACC1 HCAR2 PTGES FEZF1 MAB21L1 PLAC8 ANO5 LMX1A GABRP PHLDA1 CCDC148 CD163L1 ACADL FGA NT5C1A FSIP1 NRG2 MGAT4C MSX2 COL12A1 PLPP4 CD177 B4GALNT2 APLN AVPR1B ELOVL2 OTX1 GPR119 SEC14L5 TMEM220 TMEM171 CUX2 FAM131B GLP2R DHRS7C FAM131C ACAN TNFAIP6 PCDHA3 MMP13 ZNF676 ADH1A APOBEC4 GLDN SLC6A20 STUM MEDAG GRK1 KCNH8 ATP13A4 SLC25A34 CALN1 NEFL IL1RN CA7 BMAL2 TBX15 RXRG NXPE1 DLX3 CLEC5A TRNP1 DPP6 FST DUSP14 RIC3 DGAT2 TM4SF20 SLC7A14 FGF19 PPM1E SLCO4A1 S100A9 DDN HILPDA ZIC5 NANOS3 LRAT FNDC11 TUBB4A PLD5 NEBL RBM20 CEP295NL PRKG2 TUBB1 PLEKHS1 TUBAL3 CBLN2 SLC30A8 CALCA TMPRSS3 ABCB11 TCN1 CD55 ENTPD5 SERPINE2 PDE3A TNS4 VSNL1 EVX2 DISP2 RBM24 TRPM6 POU5F1B GRIK3 ADAM12 CXCL17 IGSF23 GCNT2 ATP1B2 SMIM32 AZGP1 P4HA3 BMP5 STMN4 CEMIP CHAD CST4 ONECUT2 SLITRK2 NPTX1 CD160 SLC22A3 ANXA10 ADH1B SEMA3E TENM1 MYH4 NPY1R NPC1L1 WT1 CMTM2 REG1B LMO3 NKD1 MMP3 EVA1A ANGPTL1 COMP POLR1G IL17A IL1A PPARGC1A SEMA6D GLS2 LGR5 IL24 TMEM74B SLC16A10 SLITRK4 MUSK SELE BGLAP PTGS2 FPR1 UGT2A3 NFE2L3 HCAR3 SMIM5 IGFL4 SLC6A6 ANKRD13B PDZD4 SORCS1 CALY WNT2 SLITRK5 CYP2C18 KLHL34 ERVFRD-1 CCDC152 SLC13A3 HMGCS2 ACSM5 GRIA3 IL23A PRSS1 FAM227A HPGD CSF2 OTOP2 KIR2DL4 C10orf105 NOX4 ZIC1 SLC26A2 JPH4 SMTNL2 FSIP2 ABCC8 VTCN1 BEST3 NUPR2 PLAU SLAMF9 SPOCK1 RASL10B CLCA4 MAMDC2 SLCO4C1 PGC CRABP2 FEV CPZ VSTM2A HTR1D CTHRC1 BTBD16 DAPL1 PTCHD4 GJA3 MYT1L ABCB5 GRIN2D UCN2 NPY5R IGSF10 TNFRSF11B DKK2 LGI1 NR3C2 PTHLH ECE2 UTS2R PDE6A SLC7A5 AXIN2 SERPINA4 BEND4 CA9 GRHL3 PROK2 GBA3 EFHC2 CCDC169 PLAAT2 TRPV3 GUCA2B LAMA1 RASGEF1C DMRTA2 CBLN1 MPPED1 TMEM236 CD22 TMIGD1 SLC7A9 ASCL2 INA RSAD2 CSF3 DSG1 RORB ZBTB16 SAG GPT LY6G6D AQP9 BAAT OTOGL ADRB1 PTPRZ1 IQCN RGS16 LDHD STC1 DSG4 PHOX2B WIF1 MUC7 IL11 TAS2R38 SLC22A11 KLK11 CTNND2 SERPINA9 OSR1 LUZP2 MT1M NRXN1 ZIC2 ALKAL1 SYT10 CLDN8 ANKRD63 MALRD1 IGF2BP1 STOX2

Column: Table3.xlsx-significant_differential_gene_e-SYMBOL
Genes (801): FGA NEUROD1 ASPHD1 MGAT4C CXCL8 KLB SLC5A7 COL2A1 MLXIPL COL1A1 GRK1 CEL SLAMF9 TM4SF4 KRT17 MAB21L1 GPER1 TMEM236 WNT2 IL13 SPINK5 CADM2 PCK1 GPM6A AMPD1 GOLGA7B RSPO2 KCNJ15 SLC6A15 SLC4A11 ANKK1 CCNP TAS2R38 PRPH SLITRK5 CLDN2 SMIM32 IGFL4 IL1A MUC7 CXCL5 CNR1 CA4 SHOX KRT5 OTOP2 ANKS1B CST4 ZIC5 STOX2 SLC16A9 CHAD IL24 ATP13A4 ERVFRD-1 KLHL34 AQP8 SMPX PTPRZ1 RNF112 NOL4 C14orf180 MCIDAS GRIN2B PAH SLCO4A1 GATA4 FCRL4 WNT5A KCNS2 SECTM1 NPFFR1 GDF10 SPP1 CCDC152 SORCS1 C22orf31 CCDC148 CORIN DMRTA1 HABP2 HS6ST2 IQCN ADH1B NOX5 ADH1C OLR1 GLDN CLDN23 SERPINA7 ZNF726 ZMAT4 APCDD1 ACSM5 ADRA1A ADAMDEC1 LGALS9B IGF2BP1 CDH10 GUCA2A AGTR1 FOSL1 HCAR2 KCNIP4 MSX2 SLC25A34 ANXA10 SMKR1 SLC28A3 LONRF2 SLC6A20 MUCL1 ROPN1 IRX3 CALY MALRD1 CNTN1 C17orf78 TCN1 FLRT1 IQANK1 MCEMP1 DAO PCSK2 HEPHL1 IL1RN PLAC8 GCNT2 CMA1 SPATA12 ECE2 ABCB11 POLR1G SHISA2 CNTFR ESM1 BLACAT1 CPXM1 FUT1 OTOP3 DISP2 SLC13A3 PHOX2B BTBD16 JPH4 ATP1A2 RGS16 THSD7B SFRP4 CPM VXN EGFL6 PROK2 NEFL SPOCK1 LRP8 ADAMTS12 SCN9A SLC2A12 FAM163B G0S2 COL7A1 MMP10 MS4A2 KRT6B NEBL UGT2B17 CR2 DDN NR1H4 STMN4 ENTPD5 DNAI4 OTOGL LDHD STRA6 TESC FAM227A MMP13 SLC22A11 HSD3B2 ADCY10 SLC17A8 CHP2 ATP2B2 TMEM100 RHEX TNS4 HTR1D GPR17 SULT1A1 PLCXD3 REG3A HIF3A DIO2 NRG4 GPR3 WT1 MSTN ASTN1 KCNH8 HS3ST6 TRIB3 IGSF23 PRKG2 DAPL1 ERICH2 ARHGAP36 MUC16 NEU4 SLC11A1 FGB KRT75 ADGRB3 IRX5 RBP2 STUM ULBP1 CLCA2 TMPRSS13 GPR119 TMEM132A PDX1 SMIM45 BRINP3 ANKRD13B PDE3A GFRA2 SLCO4C1 EVA1A ADAMTS2 TACR3 FPR2 PPARGC1A PCDH10 OTX1 MYT1L CBLN1 VGF SULF1 SALL4 GTF3A SLC4A4 NPY C6orf15 GLS2 SMTNL2 CRIPTO3 PGC MDFI BEND5 KIAA1549 SPOCK3 C2CD4A FABP6 UNC93A NFE2L3 GJB4 SP5 CPNE7 PRR36 SLC51B ATP1B2 CBLN2 SCT ACSL6 RSAD2 MAMDC2 SST NPTX2 KCNK9 FEZF1 LRRTM1 NPC1L1 GNG3 LAMA1 POU3F3 FAP KCTD4 S100A2 ORM1 VSNL1 ONECUT2 ECEL1 PLAU CA7 SGK2 DMBX1 CXCL6 CACNG4 LRAT OSR1 CTNND2 PTGS2 CADM3 SNTG2 ST8SIA3 ENPP6 PCDHA3 UNC5D MEDAG NRXN1 PAX5 GRIN2A COL4A6 CPZ CCL3 CEP295NL ANGPTL7 NPY5R ANKRD1 ZBTB16 GRHL1 NAT16 HHLA2 NT5C1A RNF182 SLC9A3 GSG1L SEMA3E CUX2 DUSP14 CWH43 CA2 BMP3 PLD5 PHLDA1 ALDOB FEV KCNQ5 AXIN2 SAG PRSS1 HCAR3 ETV4 NEFM CLDN1 IL23A CEACAM7 HMGCS2 DHRS2 REG1B C7 ADRB1 LOC124900476 IGSF11 MAGEA4 NXPE1 EPHA5 DPEP1 CCL23 MYLK2 ADORA3 DKK1 SLC30A10 CA9 ULBP2 TNFRSF17 S100A9 CPA6 TNFAIP6 OMG SCGN PTGDR2 P4HA3 EPHX4 MOBP SLC51A KLK8 SERPINE2 KRT222 CCL14 GJC3 CSF2 FABP1 TWIST1 ITGBL1 CNKSR2 CBY2 SULT1A2 XKRX NR3C2 CXCL3 TNC GREM2 CRYBA2 GUCA2B GABRP SPIB TMIGD1 SLITRK2 FGF19 SCUBE2 FOXQ1 CD163L1 SLC7A9 RXRG ZNF676 KIF5C LIFR ADRB3 PALS2 PDE6A HTR3A STC2 GRIN3A SLC30A8 TMEFF2 TMPRSS3 SEL1L2 SLC26A3 SLC16A10 FST PALM3 WNT7B NPY1R NRCAM ADH1A KLHL35 BMP5 EXTL1 CNGB1 GRIK3 RASL11B RGS6 IL17A ARMCX5-GPRASP2 GPR84 DUSP4 KRT6A PAX9 EPHB1 UNC5CL SULT2B1 FIBIN TRNP1 SULT1E1 TINCR UCN2 AJUBA COL19A1 NRAP MEX3A STAC2 CXCL1 DKK2 PTHLH SOX14 BCHE NOTUM TMEM37 PMP2 CTHRC1 AKR1B10 MS4A1 GRIA3 NOTO LGI4 TFAP2C TRIM29 ADAM12 SIX1 GALR1 SLC4A10 MACC1 AKAP19 MYOC SERPINB5 SEC14L5 HILPDA MMP11 CREB3L3 RNF183 KLK10 VTCN1 MFAP2 DHRS7C TNFRSF11B CALN1 DNAH5 RPH3A SOX10 LUZP2 HOXB8 RASGEF1C CXCL2 TGFB2 CDH3 CPS1 COMP DLX3 CTNNA3 BEST3 SMIM5 COL12A1 UTS2R ABCA9 B3GALT5 PHYHIPL CD22 SCN2B CCL25 APLN CA1 PCDH19 C16orf89 NPTX1 CASQ2 FAM181B SCN7A MT1M FAM135B LMCD1 ALPI SFRP5 CLDN8 CCDC33 ODAM SEC14L2 GRIN2D CCN4 UGT1A8 TMEM220 LRRC36 FSIP2 DPP6 C1QTNF7 AQP12B CDR2L IGSF10 SYNPO2 GDPD2 NUPR2 ARL9 ATP11A KRT16 ADRA2C CHST9 TUBB1 BMAL2 KLC3 SERPINE1 B4GALNT2 ROBO2 TACSTD2 TEX11 SERPINA9 CRB1 NOX4 CLCA4 RORB CXCL17 RERGL PGLYRP4 ATCAY NKD2 SIX4 PLAAT2 MMP7 ADCYAP1R1 FAM131C CD160 LMO3 DSCAML1 SLC17A4 ABCC8 RAMP1 PDZD4 ZIC2 CLEC18A GJA3 ENHO SCN4A SLC22A3 OGN KIR2DL4 GPT PCDH11X KRT23 DIRAS2 NAALAD2 DSG4 TMT1A CALCA NLGN1 ALKAL1 CALB2 SLCO1B3 SLC7A5 PIK3C2G TMEM72 AHCYL2 PTGES FAM131B EDN3 CPNE4 NFE2 SPHKAP AICDA ANKRD63 DGAT2 ABCG2 LRRC3B NSG2 EDAR FGF14 TPH1 BEST4 CXCR1 CDKN2B USP2 MSX1 AXDND1 KLK11 LEMD1 HOMER1 SLC7A14 ANPEP SFTA2 OSM MOGAT2 PTGDR CYP4X1 CDH22 CD300E LRRC19 SULT1B1 IL11 GRHL3 INA TUBAL3 WNT1 ASCL2 POU5F1B TRPM6 MYH4 HRK CST2 SERPINA4 WSCD1 PKIB NANOS3 ABCB5 CD177 DPYSL5 NRG2 CEMIP ANGPTL1 STC1 SPARC MS4A10 RBM20 APOBEC4 LGR5 C10orf105 FGF18 TNFRSF12A PPM1E SLC16A12 CTXND1 LRRN3 CLECL1 NXPE4 RIMS4 BGN CYP2C18 FGF20 SLITRK4 LY6G6F-LY6G6D TUBB4A CREG2 STPG4 CRIPTO LMX1A LGI1 THBS2 SYT10 PRR7 BDNF PADI2 TMEM74B SLC26A2 MMP3 COL8A1 SELE TREM1 SLITRK3 PTCHD4 KRT80 TG TMEM82 GLP2R PTH1R WIF1 KIF26B CLEC5A GBA3 KCNB1 FPR1 AQP9 SEMA6D NPY2R CITED1 MYT1 BEND4 TRPM3 UGT2A3 RNF152 PIPOX TAT ELOVL2 LIX1 SH3TC2 KLK7 CACNG5 HPGD ACAN IL1B PIRT ZNF662 LGALS9C MUSK CSF3 PHOX2A FOXD3 SLC35D3 EVX2 PRRT2 NGB CMTM2 DSG1 MTTP PLEKHS1 CRABP2 CEMP1 ALK TMEM171 TMEM179 INSL5 CBX2 RNF43 RIC3 DMRTA2 SPINK2 LARGE2 RBM24 TRPV3 SLC6A6 ELFN2 STK31 TM4SF20 SLC6A12 FAM151A MS4A12 CNGA3 AVPR1B TUBB3 CCDC169 LY6G6D ANO5 TENM1 SLC6A19 SCNN1B ZIC1 PDPN CD55 NKD1 ACADL LHFPL7 SGCG DLX6 INHBA RIPPLY3 EPOP BGLAP HRCT1 SERPINB2 BAAT FCAR KIF1A EFHC2 MPPED1 PWWP3B CNR2 SLC9A2 XKR4 FNDC11 VWA2 AZGP1 RASL10B SNAI1 VSTM2A PLPP4 REG1A SIM2 KRT7 SLC10A4 NEXMIF C6 FSIP1 TBX15

Column: Table4.xlsx-significant_differential_gene_e-ENSEMBL_ID
Genes (1041): ATG9B CASQ2 SLC15A1 LRP8 CLDN8 WT1 VSNL1 TNXB EDN3 SLITRK3 ZIC5 PAX4 KLHL35 TCEAL2 CCDC92B KLK3 RIMS4 AMELX FMO5 NODAL ARHGAP36 PCSK2 ANOS1 PTGS2 FABP4 SULF1 CPN1 CCDC198 PHGR1 GRM2 SHISA8 UBD KRT40 IL17A ASPA ABCB5 MUC17 SCN7A SCNN1G SCN9A CPA4 SLC6A19 SLC35D3 FANCB ADCYAP1R1 RGN CFAP58 SLC6A7 BRSK2 ATCAY DPYSL4 SFRP4 CTHRC1 ANO7 ASCL2 KRT75 HTR3A ADH1B ESM1 TTC36 ABCA9 SAA1 RETNLB HS6ST3 CES2 KCNC1 AQP6 HCN4 TNFAIP6 PMAIP1 ALDH3B2 KNDC1 LOC124906010 EDN2 CA4 PGBDF HSD11B1 ELAVL3 EPHX4 AZGP1 MS4A12 UGT1A10 FBXO2 CHST5 TNFRSF13B CALHM3 REP15 CIDEA DUOXA2 IL1B SLC4A10 UCN2 TRIM54 RFX6 GJA9 TRIM29 SMPDL3A ABCA10 CYP4X1 CXCL1 KCNK9 CAMK1G SHISA2 CLVS2 ADAMDEC1 FER1L6 NKD1 PCDHB9 CCN4 NRAP FCER1A ABCG2 LHFPL7 ZNF365 TGFBI CST4 OMP BRINP3 BHLHA9 GLYATL1 FAM131C SLC13A3 ITGBL1 HHLA2 TSPAN1 DPEP1 RNF112 CATSPERQ PTP4A3 CDH19 GPER1 CMTM5 FAM153A PLCD1 UGT1A4 SEC14L2 BMP3 TBX18 SLC47A2 DAO SDCBP2 CES3 SLC6A6 SLC22A11 WFDC2 CDH10 GZMB EPOP RHPN1 SOX1 NEBL IQCM WNT3 SLC4A4 LRRC19 RPH3A HEPACAM2 EGFL6 TGFBR3L PCDH11X ST6GALNAC6 P2RX3 OTX1 LBP TLX1 CST6 TMEM61 SLC5A7 AKNAD1 SLITRK6 KLF4 ULBP1 NOTCH3 GP2 CNTFR ENTPD8 WDR72 TEX11 CGREF1 PKIB TTR CA1 SCGN SAA2 SLC5A11 PAX6 DYDC2 TMEM132A MTHFD1L ACSL6 SCG3 BGN DLX5 RPRM GDF1 CCDC148 MMP8 DHRS11 KRT20 FNDC1 FAP FOXQ1 SLCO1B3 MT1E UGT2A3 FGGY NPFFR1 MT1M ZNF469 CA7 IFITM3 SLC1A1 AVPR1B DSCAML1 MYOT SLC7A14 STRA6 EMX1 COMP TRIB3 FZD10 CD300E CXCL10 GJC3 TPPP2 ADTRP OCA2 PYY CDH22 MYCN SLC60A1 TMEM171 MYC TNS4 SERPINA4 ARX HTR1B STC2 TPSG1 CAPN13 CHGB SLC17A8 FAIM2 SORCS1 LGALS9C MCTS2 TCEAL5 ASTN1 OLFML2B NOTO CACNG4 OMG DAB1 SACK1A GCKR SLC6A15 DISP2 ANKRD63 KRT14 ODAM P2RY12 CLEC10A PHACTR3 AXIN2 CLDN10 TSPO2 MDFI ERFE CA9 CXCL6 SYT14 BDNF ANKRD30B FREM2 OTOP2 SLC51B PLAU DIO2 CBY2 AMN KIF1A SP8 ENAM SEC14L5 MATN3 BEST4 TTLL6 CLEC4G GLDN TCF23 ASCL1 NFE2L3 SAA2-SAA4 THRB RTBDN PLPP4 SMIM32 GDPD5 ABCB11 SLC11A1 SEZ6L COL4A1 PTGDR2 FGA IL1R2 AJUBA CREB3L3 MYOM1 HYDIN DMBX1 SOX11 CLDN23 MYADML2 ELOVL2 FOXC2 PAX9 CCN6 CSF3 BMP7 POU5F1B DSG1 ULBP2 RIIAD1 USP2 SIX1 NPY4R2 CLCN1 OXTR CHP2 NAP1L2 ASPNAT KCNS2 CHRM1 TRHDE SPATA12 NSG2 ABHD3 LRRN2 GLP2R AGR3 ADAM12 CRIPTO SST FABP2 CHRM2 ANO5 MPPED1 ABCB1 AGT KLC3 SPACA3 SLC51A ISM2 KCNH4 RIC3 TSPAN7 SPP1 CXCR1 SCGB2A1 KCTD4 PADI3 REG1A SHANK1 CAPN9 HS3ST6 LGALS7B CLDN2 RASL10B CXCL3 CLCA4 TBX15 RNF183 SERPINB5 TMPRSS6 COL7A1 MAT1A CRIPTO3 UGT1A8 RP1L1 FXYD1 PTGDR PRND XKR4 TMEM252 TFAP2C PLG GPR17 IL24 SLC26A7 TRPM6 GFRA3 CKB SPTBN2 FGF18 CPXM1 DGKI RXRG NGB MCEMP1 GRIN1 NANOS3 BMP5 NTNG1 CP PDPN TMEM158 WNT7B ISM1 SPRR2D UGT2B17 AMPD1 SPON1 SMPX GPR3 ABCC8 DCLK3 TENM1 PSAT1 PRPH SEMA3E TNNI3 NKX6-3 TIMP1 HEPACAM VWA5B2 LRRC10B RAET1L TWIST1 EPHB1 VEGFD IGFL2 PALD1 AQP5 PABPC1L FCGBP ENTPD5 VSIG2 HAPLN3 HILPDA C1orf115 DCAF12L2 TINCR HTR3E SGCG MYT1L GDPD2 TMEM236 TPX2 CRHR2 MAPK15 FAM135B SHISA9 KLK15 PDGFRB CALCA HTR3C CTSG IRX5 P2RY4 CADPS CELA3B NKAIN4 DRD2 C2CD4A UGT1A1 TSPEAR C16orf89 OLR1 RDH5 CPZ TMEM100 ROPN1 MMP11 FETUB ZBED2 AHCYL2 MTTP GBA3 TNFRSF12A PRDM13 TRIM72 CST2 KRT6B BTNL8 CDC25B GBP6 BARX2 SLC6A20 CITED4 DDN CYP3A4 SULT1B1 S100A7 FAM107A LY6G6D TM4SF19 PRRT1B GRIN2B TESC XKRX KRT81 PPY COL1A1 CHAD TMEM82 PLA2G3 VIT TUBB3 GLS2 HOXB13 ROS1 TMEM220 PADI2 ARHGDIG CLCNKB MOV10L1 SLITRK5 BGLAP ZIC2 VWA2 MMP7 COL6A5 GABRG1 NRXN1 SLC16A9 FCGR3B TUBB4A TMEM72 GPR15 COL8A1 TMED6 KIF26B FAM163B PGF RPL10L OSM RNF152 DSC3 TNFRSF6B NPY4R TAT PTGES MLXIPL RAET1G SKA3 TG SULT2B1 IGLON5 COL15A1 WNT2 CTNND2 ADH1A GGN PMEPA1 FAM151A OTOP3 MOBP CEACAM7 LGR5 LZTS1 SELE EPYC SH2D7 MAGEA4 SLC7A5 SLC6A2 CA2 SLC26A2 FJX1 CRYBA2 LRRC15 AQP9 AKAP19 STYK1 FGF19 CALN1 SLC30A10 PDX1 C4BPA TEAD4 SIX4 SHOX2 CORIN BTBD16 ADRB3 GPR119 UBE2C GLYATL3 PIPOX SLCO4A1 TMIGD1 NLGN1 ORM1 SLC4A11 KCNE2 EYS OSR1 GCNT2 KRT17 LTBP2 CXCL2 CLEC4E GREM2 SIM2 S1PR5 KCNJ6 B3GNT7 LY6G6C MUSK SORCS3 NOL4 SLC22A3 MS4A10 SLC24A2 FCGR3A DHRS2 SERPINE1 LIPC MAFA TPH1 DUSP14 SSTR1 RAB26 ASB9 SPINK2 ZG16 SH2D6 PIRT LY6E CCNP MSX1 KRT23 IFI44L KCNIP4 HPGD ARHGAP20 SMKR1 LMX1A F13A1 MYOC C8G FPR2 PDE6A REG3A CHST4 IQANK1 HS6ST2 RASGEF1C TRPV3 LDHD GFI1B GJB4 COL19A1 CCL3 NEFL DPYSL5 GPAT3 MYEOV SMOX ANKRD13B SLC13A2 FOXS1 SLC30A2 FMN2 RGS16 PCP4 LGALS2 EREG MMP13 FUT1 SLC5A12 DAPL1 CDKN2B BMAL2 SCUBE3 CFC1 NEU4 SOSTDC1 NHERF4 GCG MAB21L1 INSL5 ANPEP NPY B4GALNT2 FOXD3 PLAAT2 PI16 NR3C2 SERPINA9 KLK7 COXFA4L2 FEV RHAG TNNT3 AQP8 SEMG1 GRIN2A GPR84 PAH CBX2 LY6G6F-LY6G6D SYT10 OGN NEUROD1 ECRG4 MT1G ENTREP1 P4HA3 SULT1A1 RIPPLY3 SFRP5 PRAC2 SNAI1 POLR1G GSG1 KIF6 C11orf86 AQP7 ABCC2 NPY2R C1orf105 DKK2 CHI3L1 ADRB1 KRT80 CXCL8 LRRC43 SLC22A16 INA S100A2 SLC9A4 FGFBP2 MAGEB17 LAMA1 C7 TAFA5 PLCD4 NOX4 BCHE SLC27A6 ABCA12 UCN3 PCDH11Y ASB5 ZNF750 MARCO MEP1A CSF2 COL9A3 NKX2-2 AMER3 DUSP26 INHBA IGFBP5 KRT16 COL22A1 HTR1D CALML3 ALPI B3GALT5 CLDN1 CDH3 PHLDA1 SLC26A3 SH3GL2 CWH43 RTL3 KRT6A LARP6 SOX10 GSG1L WIF1 CHRNA7 JCAD KRT7 RAD51AP2 IGSF10 DGAT2 HRCT1 GJA3 PRSS1 GJB6 CPNE7 SPINK5 LGI1 SFRP1 SEZ6 RFX8 STC1 CAMKV PMP2 GRIN2D RP1 TACR3 IL23A SH3TC2 FREM1 ENPP6 RORB SMIM17 TH SIX2 SERPIND1 MAOA HMX2 FGF1 PNLIPRP2 CXCL17 KRT222 COL5A2 EVA1A SEMA3D TMEM255B FSIP2 CMA1 IFI6 TGFB2 ASIC1 GOLGA8Q FABP6 CCR8 WNT5A KIAA2012 C6orf15 CLDN16 CIBAR1 HHIPL2 STRIP2 SLC37A2 ACAN SYT4 TLX2 BCAS1 PDZD7 INSM1 GUCA2A SPOCK3 SPARC TM6SF2 GRPR CSMD1 MEP1B CCDC33 TMPRSS13 BTNL3 LEMD1 SULT1A2 NOTUM PTPRZ1 KCNE5 NEURL1 STMN4 HSD11B2 SLC25A34 TMEFF2 PRKG2 ALDOB LYPD8 C10orf105 ACKR2 SECTM1 NPTX2 TUBAL3 KRT24 IL1RN ANTXR1 ADGRB3 PGC CD36 ACADS KLB COL28A1 FIBIN TMEM253 H4C12 ADAMTS12 DHRS7C INSYN2B IFITM1 LONRF2 GABRE RAB36 FRMD3 GFPT2 ANGPTL6 SCD NIBAN3 STPG4 MGAT4C GPM6A ATP2B2 CXCL5 MAMDC2 MSX2 SCN4A TRIM9 GNGT1 PIK3C2G COL12A1 GRHL3 KLK8 LTK AGTR1 SLC45A2 BEX1 NPIPB6 SLC17A4 B4GALNT4 OR2I1 COL1A2 CFD CIMIP2C SPIB MEX3A SRPX2 LRRC26 HMX3 F7 SFTA2 PHLPP2 DCHS2 SGIP1 SCG2 CEMIP GRM8 HCAR2 BLACAT1 HOXB8 HRK ANGPTL1 CRB1 VSIG1 KRTAP13-2 MS4A15 CPM SPRR2A PHOX2B NKD2 SULT1A4 FOSL1 PLCXD3 ERICH3 FOLR1 MT1F CKMT2 VSTM2A CEL ST6GALNAC5 ERBB4 REG1B TBX20 SALL4 CTSK ITPKA NUPR2 ANKRD1 LVRN KCNK3 MMP3 LARGE2 KISS1 KIAA1549 EN2 ASPN AMZ1 IL1A PPEF1 FCER2 CD177 FMO3 FCAR CLEC5A ADAMTS2 CHGA CLEC4D SHROOM4 CELSR3 GUCA2B TREM1 PRR7 HTRA3 LGR6 F2RL2 ETV4 SH2D5 GPR143 PTCHD1 ALPK2 RNF182 RERGL LOXL2 CUX2 ZNF280A CRABP2 TACSTD2 ANGPTL7 ATP6V0D2 KLK10 CHAT BEST2 SNAP25 CHRM5 THBS2 PPP2R2C RSPO2 UGT2B15 MMP10 MFAP2 CCL23 CADM3 KCNJ15 MUC12 ALKAL1 ANGPT2 SMIM5 HSD17B2 MMP28 IL11 ENHO GFRA2 ATP1A2 NPSR1 NEXMIF DNAH5 PRSS22 IGFL4 ITGA11 GALR1 PRSS51 COL9A1 PPM1H CLDN14 DLX6 APLN SCIN GNG4 CXCL11 CPNE4 LRRC7 SCNN1B

Column: Table4.xlsx-significant_differential_gene_e-SYMBOL
Genes (1042): MYADML2 FGFBP2 SCN9A P2RX3 RGN VEGFD AKNAD1 GJB4 LY6G6F-LY6G6D RTBDN TNXB TUBB4A GPR15 CP KNDC1 GSG1 TEAD4 NOTO RXRG LRRN2 NOL4 REG3A NPY2R FAM151A KLHL35 RGS16 HPGD DDN TPX2 MEX3A GRHL3 PTCHD1 NANOS3 PCDH11Y ALPI IL1A GABRE MARCO TMPRSS6 MAB21L1 PNLIPRP2 BMP5 MTTP PDZD7 NODAL SERPIND1 F7 DSCAML1 RASL10B PDE6A SACK1A MYCN ABCB1 HMX2 KIF6 FCER2 KCTD4 KLK15 SLC13A3 KIAA1549 AHCYL2 GUCA2A TUBB3 AMZ1 SOX1 EMX1 PLG COMP ANKRD13B SLC51B ANGPTL7 CAMK1G NPY4R2 GRIN1 SEZ6L PRSS1 CSF2 SHROOM4 LGALS2 HSD17B2 CHRNA7 KCNK3 ZIC5 KIF1A MAPK15 SHOX2 PDE4C IFI6 ANKRD63 CA7 SPON1 BGN NRAP DHRS7C GNG4 SST SLC5A7 IQANK1 C11orf86 PKIB SFRP4 ABCB5 CES3 SHANK1 SLC6A6 AQP9 MMP13 SLC7A14 C7 SERPINA4 ABCA12 CAMKV COL4A1 MYEOV FAM131C ADAM12 RDH5 ASTN1 PRRT1B KRT23 ENHO CCL23 SEMA3D CCDC148 RP1L1 CNTFR BARX2 TMEM158 SPINK2 SLC25A34 RAB36 ACADS KISS1 P2RY12 SGCG COL12A1 ABCC8 PTGS2 SPP1 SIX1 SKA3 COL28A1 MUSK CXCL3 SYT10 C1orf115 LAMA1 CDC25B FETUB SLC22A3 FRMD3 RAET1L CLCA4 ACAN SPOCK3 HOXB13 INSM1 TTC36 NGB NEURL1 GLP2R FXYD1 MYH16 SPIB FAM107A PMEPA1 ALDOB S100A7 ENAM CREB3L3 COL1A1 FOXQ1 CLDN8 ERFE TLX1 SIM2 CORIN CWH43 COL7A1 HSD11B1 SFRP1 TRPM6 ASPN GPR143 TMEM82 IL17A RNF112 DIO2 NKD2 AQP8 VIT UGT1A10 MT1M KRT14 OCA2 BTNL8 EPOP BEST4 SCNN1B FMN2 SLC47A2 SHISA2 BCHE ADRB1 WNT2 IGLON5 CGREF1 ARHGAP36 TNS4 DUOXA2 SLC4A11 SLITRK6 NR3C2 ANPEP WT1 ENTPD5 FUT1 GDPD5 C2CD4A PCSK2 MS4A12 CCN4 ULBP2 PRAC2 PGC GNGT1 HRK CHST4 ANGPTL6 EPHX4 MTHFD1L SLC1A1 SMOX FMO5 EVA1A SELE CEACAM7 TSPEAR CAPN9 LZTS1 CD300E PRPH FGA PRR7 SLC45A2 CLDN16 KLK8 C10orf105 CHRM5 MT1E TSPAN7 CPXM1 CLDN23 PTP4A3 NEFL ECRG4 PAX4 SOX10 SCIN ENPP6 MEP1A CST2 SLITRK5 ANTXR1 KCNH4 ZNF750 STYK1 CRIPTO3 EDN2 KRT80 OSR1 GRM8 SIX2 LGALS9C MYC SULT1A2 GZMB SLC4A10 SSTR1 CHAD CFAP58 HEPACAM FNDC1 GLS2 LEMD1 ITGA11 RFX6 PLCXD3 GSG1L INSL5 CYP4X1 TMEM252 WDR72 KCNK9 SMPDL3A SULT1B1 GABRG1 CCDC33 GFRA2 DMBX1 SLC5A12 P2RY4 ENTPD8 CKB CLDN14 HYDIN LGR6 KRT75 CFD DHRS2 PI16 ARHGAP20 CEL SERPINB5 SHISA9 PLPP4 SLC6A15 SLC9A4 SLCO4A1 TEX11 SOSTDC1 SLITRK3 RASGEF1C CPNE4 ERBB4 RIIAD1 ROS1 CST6 TMEM61 FZD10 SERPINE1 ASCL1 PTGDR2 KRT20 XKRX RNF182 RAD51AP2 CLEC5A FPR2 CXCL6 ADCYAP1R1 FGF19 CSF3 PHGR1 FAM135B CD36 MAT1A USP2 ARHGDIG CRIPTO PDGFRB FBXO2 TGFBR3L LRRC26 STMN4 PCDHB9 UCN2 SMIM5 MS4A15 OR2I1 ABCB11 LBP IL23A TG MOBP CUX2 RHAG CTSG KRT17 MAGEA4 ADAMTS12 KLF4 LDHD CTHRC1 HAPLN3 GCNT2 KRT40 H4C12 HHIPL2 SGIP1 PLA2G3 TSPO2 SLC17A4 MYOM1 BTBD16 CXCL10 FCGR3B STC2 APLN PLCD4 GJC3 ALDH3B2 COL15A1 SAA2-SAA4 TNFRSF6B SPINK5 FOXC2 TAT UBE2C ST6GALNAC5 RPRM MCEMP1 SLC22A16 FCGBP TGFB2 FABP2 PABPC1L SLCO1B3 LRRC19 PAX9 DCAF12L2 KLK10 TRHDE VWA2 EGFL6 SLC5A11 FOSL1 ELAVL3 POLR1G TRIM29 DAPL1 CBY2 CXCR1 ISM1 IL1RN TACSTD2 LONRF2 TNFRSF13B HTRA3 DPYSL4 CES2 STRIP2 UGT1A1 TMEM132A KRT24 B3GALT5 COL9A3 CALHM3 ISM2 THRB KRT6A DPEP1 FGF18 MAFA DNAH5 SLC24A2 CHGA ROPN1 KRT16 AVPR1B B4GALNT2 KLK3 MMP8 LTBP2 C1orf105 TMEM100 SLC35D3 TMEFF2 FAIM2 RP1 ATG9B CA1 GOLGA8Q SECTM1 CAPN13 NEU4 TGFBI PTGDR DAB1 IGSF10 KLK7 SLC30A2 RORB DUSP26 COL5A2 CADM3 GRPR COXFA4L2 HTR1D GFRA3 TMIGD1 LARGE2 MMP7 TMEM72 PALD1 AGR3 RAB26 VSTM2A SCUBE3 LARP6 KIAA2012 ATP2B2 PAH SULF1 MMP28 SLC26A7 CLDN10 IL11 NSG2 FCGR3A GPR84 GREM2 SLC13A2 SLC27A6 NFE2L3 CRB1 TBX18 FGF1 GRIN2A SLC17A8 BLACAT1 LGI1 KCNJ15 ASIC1 AQP7 KRTAP13-2 ASB9 GALR1 FJX1 SCN7A SLC26A2 SCN4A IGFBP5 TCEAL2 FAM163B DPYSL5 ULBP1 SCNN1G PRND INA BRINP3 COL6A5 TIMP1 NTNG1 SPRR2A KCNJ6 THBS2 TNNT3 SAA1 POU5F1B PSAT1 SFRP5 GGN IGFL2 ERICH3 KLC3 TBX15 SCD TRIB3 TREM1 NEXMIF KCNC1 ANKRD30B ANOS1 SEZ6 SDCBP2 VWA5B2 SLC11A1 NOX4 SLC6A19 ADH1A PLAU SLC26A3 EREG FER1L6 C8G MMP10 GBA3 HTR3E NPFFR1 UGT2A3 CHI3L1 DGAT2 TTR TFAP2C NKX6-3 MFAP2 ENTREP1 IL1R2 AMPD1 TMED6 TMEM171 TNFAIP6 CPA4 TPPP2 INSYN2B OMP SLC37A2 OXTR MAOA NPSR1 SULT1A1 COL9A1 RNF183 PHACTR3 PTPRZ1 DCLK3 CD177 HS6ST2 C16orf89 SMKR1 PDPN GRIN2D CLCNKB ALKAL1 BGLAP HMX3 PCP4 SLC4A4 MS4A10 ACSL6 MMP11 ITGBL1 SALL4 DSC3 CDH19 PPY LGALS7 CIMIP2C OTOP3 HS3ST6 FEV FSIP2 HHLA2 PMAIP1 CLEC4G SH2D5 ASCL2 COL19A1 COL8A1 PGF IQCM TM4SF19 CRABP2 GDPD2 WNT7B STRA6 HILPDA TTLL6 HRCT1 ASB5 LRP8 LRRC15 CLEC4D AZGP1 OTX1 SPARC PCDH11X RIMS4 GRM2 TAFA5 LYPD8 IFITM1 ORM1 CPM ABCA10 LRRC10B CLCN1 ESM1 CXCL17 AMER3 PPP2R2C PHLPP2 FGGY STPG4 TRIM54 GPER1 CKMT2 ANO5 AKAP19 MLXIPL FABP6 MCTS2 TPH1 CADPS CCNP RSPO2 EDN3 OMG PRSS51 DSG1 CCDC92B COL1A2 FAM153A KRT81 SMPX MAMDC2 LY6E ZBED2 REG1A CLVS2 CXCL5 PRKG2 KCNE5 ADRB3 PLAAT2 FCER1A DAO GPM6A GBP6 SLC6A20 SLC51A MT1F CDH3 AMELX TNFRSF12A KLB TESC SPTBN2 SNAI1 TRPV3 SYT4 F13A1 CYP3A4 SH3GL2 AQP5 NKX2-2 DUSP14 SP8 FANCB SCG2 NPTX2 OSM PIRT C4BPA RIPPLY3 BDNF CMA1 RNF152 ADGRB3 WFDC2 ACKR2 EYS MUC12 DLX5 MMP3 TRIM9 BHLHA9 TINCR CHRM2 HEPACAM2 LRRC43 CMTM5 STC1 GCKR UGT1A8 NOTCH3 SULT2B1 F2RL2 ADAMTS2 SEMA3E VSNL1 GLDN CXCL11 SYT14 TRIM72 CDH22 CA4 GPR3 CCDC198 BMP7 COL22A1 TACR3 SLC15A1 B3GNT7 BTNL3 LTK CCR8 ANKRD1 AXIN2 MSX2 ODAM MT1G SLC7A5 GRIN2B BRSK2 HOXB8 ABHD3 GJA9 CRYBA2 NEBL SPATA12 GPR17 SLC16A9 SOX11 CPNE7 C6orf15 FIBIN NUPR2 CALN1 ADAMDEC1 REP15 MGAT4C BCAS1 GLYATL3 CSMD1 SEMG1 VSIG2 MOV10L1 UGT2B15 SEC14L2 HCAR2 CA2 ANGPTL1 SH3TC2 TSPAN1 TCEAL5 GP2 S1PR5 TMEM253 FOXD3 SCGN MYOT B4GALNT4 GDF1 MDFI ATP1A2 KCNIP4 LGR5 PPEF1 DGKI OLFML2B ATP6V0D2 PADI3 BEST2 SCGB2A1 CHRM1 SH2D7 KCNS2 IGFL4 ZNF469 HTR1B DHRS11 SPACA3 CST4 DCHS2 LY6G6D FREM1 SLC60A1 ZNF280A TNNI3 RETNLB CACNG4 PMP2 TMEM220 MSX1 SFTA2 CIBAR1 PIK3C2G CRHR2 RPL10L NPY4R SNAP25 BMAL2 JCAD PIPOX CASQ2 SRPX2 LRRC7 AMN SMIM17 TENM1 MPPED1 RHPN1 PRDM13 CHGB AGT CLEC4E CDKN2B RTL3 NRXN1 NLGN1 OGN CXCL2 PADI2 PLCD1 TCF23 SEC14L5 CDH10 ASPNAT PHLDA1 ABCC2 DISP2 UGT2B17 LIPC GPR119 ADTRP SERPINA9 CPZ CFC1 HCN4 RIC3 UBD NIBAN3 SIX4 GJA3 CELSR3 GFI1B TMPRSS13 TWIST1 SLC6A2 IFI44L NKAIN4 ZIC2 SLC6A7 SCG3 CCN6 FAP RFX8 TUBAL3 AGTR1 CA9 TMEM236 CHAT FREM2 GPAT3 PRSS22 MAGEB17 CLDN1 CEMIP SORCS1 TBX20 MYT1L OTOP2 ITPKA NPIPB6 INHBA RAET1G ANGPT2 PHOX2B CXCL8 MYOC SULT1A4 WIF1 ETV4 KRT6B TH GLYATL1 MEP1B MUC17 HSD11B2 CPN1 PGBDF RERGL CTNND2 FOLR1 SHISA8 LY6G6C NOTUM PYY SLC22A11 KRT222 NPY TLX2 CLDN2 PTGES MATN3 CXCL1 HTR3A NEUROD1 SLC30A10 IL24 ASPA ZG16 PPM1H CLEC10A DLX6 PAX6 FABP4 BMP3 CHP2 ALPK2 DRD2 ATCAY WNT5A IRX5 DYDC2 EPHB1 NAP1L2 GFPT2 SAA2 SMIM32 NKD1 GCG SH2D6 LOXL2 CHST5 EPYC CELA3B TPSG1 P4HA3 CALCA CITED4 CBX2 HS6ST3 FCAR FMO3 CTSK WNT3 CCL3 XKR4 PDX1 FOXS1 CIDEA ELOVL2 HTR3C SPRR2D ABCA9 ANO7 CALML3 LMX1A OLR1 ADH1B BEX1 SORCS3 TMEM255B KRT7 ST6GALNAC6 GJB6 TM6SF2 CATSPERQ ARX RPH3A S100A2 NHERF4 UCN3 KCNE2 EN2 IL1B AJUBA VSIG1 KIF26B GUCA2B ZNF365 ABCG2 REG1B LVRN LHFPL7 AQP6 IFITM3 DKK2 UGT1A4
